Gene lists read by software from the paper's tables and supplementary files (Rummagene). Names were converted to human gene symbols, whatever the organism studied; row order is not kept.

Genes (311): IL1R1, H3C3, CD14, IKBKE, PPP2R3B, ELK1, CBL, PIP5K1A, RPS6KA5, TRAF2, IL1RAP, SH3BP5, EIF2AK2, CSNK2A2, CSNK2A1, TBK1, CAPN6, SOCS1, CYLD, TRIP6, PPP2R5E, PIP4K2B, RPS27A, PLPPR2, UBE2D1, SFN, CAPN12, CAPN8, CREBBP, DUSP9, CAPNS2, TNIP2, H3C4, PLD1, FRK, DUSP16, IRAK1, MAP2K6, MAP3K3, PIK3CD, CALM1, PPP2R5B, JUN, H3C7, TXNRD3, DUSP1, TLR7, TLR9, TXNRD1, ECSIT, DUSP2, PIP4K2C, MAPK1, PIP5K1C, TXNRD2, ITPR1, TLR1, LYN, PLPPR3, TLR4, PRKAR2A, PPP3CC, PLPP4, VAV1, DGKQ, EIF2A, BCL3, PDK1, PLCB2, CAPN3, UBE2D3, TAB2, IRAK4, CASP9, CAPN2, IL33R, TAB1, YWHAH, CAMK2D, RHOA, PPP2R1B, CREB1, KSR2, DUSP10, IRF3, MAP3K7, DUSP3, TLR6, CAPN10, PTPA, ATP2A1, DGKE, TICAM1, MYC, NFKBIA, DGKB, UBE2V1, PPP3CA, PPM1L, RIN1, PLPP2, PLCG2, NCF4, PLPP1, AKT1, CASP3, TXN, LPIN2, TLR10, BTRC, PPP2CB, H3C14, SRMS, CAPN5, PEBP1, PPP2R1A, CALM3, CREB3, DGKG, CAPNS1, SQSTM1, TLR2, MAPK14, UBA52, PLPP5, CASP8, PIP5K1B, NFKB1, CREB5, DUSP5, MBP, EIF4E, PRKCZ, MKNK2, AJUBA, HCK, HMGN1, MAPK11, PPP2R5A, TIRAP, PIK3R4, TAB3, TNIP3, MAP2K1, MAPK8, PIP4K2A, AKT2, PRKACG, DGKZ, NOD1, H3C2, EEA1, NOD2, LCK, TNFAIP3, MAP2K3, ATF4, MAPKAPK2, MARK3, PIK3C3, DGKI, TIFA, PIK3CB, PPP2R2B, DUSP21, YWHAB, IBTK, PIK3R2, CDC42, CAPN13, H3C12, CASP1, PPP2R2D, DUSP22, TLR3, PPP3R1, RIPK2, DUSP23, RELA, NFKBIB, DGKD, H3-4, MAP2K4, PRKCB, IL1A, NCF1, CAMK2A, ATP2A3, MAPK3, PPP3CB, RIPK1, SIGIRR, CAPN11, FGR, CHUK, NCF2, TNIP1, PPP2R3A, PLPP6, DUSP4, DUSP26, AKT3, DUSP18, CAPN7, UBE2N, CALM2, CYBA, HDAC3, PPP2CA, H3C8, GSK3B, ATF2, UBE2D2, ATP2A2, RAB5A, NSF, LPIN1, PLPP7, YWHAZ, PLCG1, PRKAR1B, YES1, PRKCA, PLPP3, HNRNPA1, PLPPR4, PPP2R2A, DUSP8, TOLLIP, PIK3CA, RNF216, LPIN3, HDAC1, PRKAR2B, STX12, H3C10, FBXW11, YWHAQ, PIK3R3, RABGEF1, RAC1, KPNA4, IKBKG, CAPN15, IRF7, DUSP12, DUSP11, RAB5C, DGKK, TICAM2, DGKH, RAB5B, BLK, PRKCD, IL1R2, CSNK2B, MAP3K8, IL1B, UBB, LY96, TLR5, IKBKB, TLR8, MAP3K14, KSR1, PAK1, PLPPR5, MAP2K7, CAMK2B, CAPN9, PELI1, PPP2R5C, FYN, PRKACB, MAP3K1, RAF1, SGK2, IRAK2, DGKA, MKNK1, FADD, H3C11, YWHAG, MYD88, PPP2R3C, SGK1, PRKACA, UBC, CAPN1, CAMK2G, PELI3, H3C6, PPP2R5D, SGK3, CYBB, SRC, NFKBIZ, TRAF6, PIK3R1, PPM1B, UBE2D4, HSPB1, H3C1, PPP2R2C, PRKAR1A, CAPN14, BTK, PPP3R2, FOS, YWHAE, MAP3K5
Column: pone.0049978.s002.xlsx-S4-Unnamed_2
Caption: this receptor may not be expressed [29]. Therefore, we removed TLR11, ten associated reactions (**File S2**)  Tables (S1–15) of supporting information used at each step of gene extension, model tailoring and simulations. (XLSX)  Click here for additional data file

Genes (20): SLC22A2, SLC22A5, PRKCA, KSR2, RPS6KA5, PPM1L, MAPK11, CAMK2A, IBTK, TLR5, AJUBA, BTRC, TLR10, CAMK2B, CAMK2G, TIRAP, CAMK2D, KSR1, NOD1, PRKCZ
Column: pone.0049978.s002.xlsx-S7-Unnamed_1

Genes (349): H3-4, CASP9, BTK, H3C2, TLR2, PRKAR2A, RPS27A, BCL3, DUSP5, PPP2R5B, ELK1, SGK3, LPIN3, PPP2CA, TRAF6, FOS, JUN, PPP2R5A, UBE2D1, PIK3R1, RIPK2, CAPN11, H3C11, PIK3C3, IL1R1, ATP2A3, PLCG2, EIF2AK2, HCK, RPS6KA5, TNIP3, IRF7, PLPPR2, RABEP1, IRAK4, PPP3R1, SQSTM1, H3C8, CAPN14, TBK1, CYLD, SGK2, KPNA4, HSPB1, RRAS2, PLPPR3, CREBBP, MAP3K3, H3C14, PPP3CB, PRKCB, PLCB2, MAP3K8, CAMK2G, DUSP4, REM1, TIFA, NFKBIA, TLR3, RASL10A, ATP2A2, DUSP2, TLR6, FRK, TAB2, DUSP11, PPP3CC, PPP2R3C, MAP2K7, CYBB, SLC22A2, PPP2R1A, PIK3R3, RAF1, RHOA, PRKAR1B, RABGEF1, GSK3B, LCK, RAP2C, PIP5K1C, EEA1, EIF2A, CAPNS1, PEBP1, CAPN9, TLR7, MYD88, TIRAP, KRAS, MRAS, PLPP5, AKT2, YWHAQ, DIRAS3, PPP2R2A, NCF1, PLPP1, NFKBIB, H3C3, TXNRD3, RAP2A, RAP2B, DGKI, TAB3, RALB, PIP5K1A, CAPN1, DGKK, PPP2R2B, DGKQ, ATF2, SGK1, UBB, CASP1, CAPN12, HRAS, H3C6, MBP, RIT2, DGKZ, DGKE, PRKACA, DUSP8, DUSP18, CD14, DUSP1, RHEB, FYN, LPIN2, MAP3K5, ATP2A1, CAPN10, H3C12, PPP2R5E, NOD2, IBTK, CAPN7, UBE2D2, DIRAS1, TRAF2, MARK3, DUSP9, RASD1, YWHAG, NFKBIZ, PAK1, PLPP6, KSR1, AKT1, IL1R2, PELI1, RERG, SOCS1, PIK3CB, PPP3CA, CREB1, CAPN15, SLC22A5, PDK1, SIGIRR, NKIRAS1, IKBKB, RIPK1, PTPA, PPP2R5D, CREB3, DGKH, IL33R, MAPK3, UBE2V1, CALM1, CAPN3, PLPPR4, YES1, PPP2R5C, UBA52, PIK3CD, PIP5K1B, PLPP4, MAPK11, CSNK2A2, NSF, TXNRD2, CSNK2A1, RALA, MKNK1, DGKG, UBE2D3, PLPP3, H3C7, PIK3R4, RHEBL1, RAB5A, UBE2D4, FGR, ERAS, CDC42, LYN, TLR5, RAP1A, IL1B, DGKA, MAPKAPK2, PLD1, H3C1, DUSP3, LBP, PRKAR1A, CREB5, PRKACG, CAPN6, DGKB, CBL, PPP2R3B, MKNK2, CHUK, TLR8, RELA, EIF4E, SRMS, PPP2R3A, RNF216, H3C10, PPM1L, DUSP10, UBC, RASL11B, TXN, CASP8, YWHAB, STX12, PIP4K2C, IRAK1, CAPN13, CALM2, MAPK1, TXNRD1, HDAC1, RAB5B, RASL11A, LPIN1, PELI3, RIT1, CALM3, AKT3, ITPR1, AJUBA, PPP2CB, RAB5C, NCF4, KSR2, MAP2K6, YWHAE, H3C4, TNIP2, DUSP22, HDAC3, TAB1, ATF4, MAPK14, TOLLIP, RAP1B, PRKAR2B, NRAS, RASL12, BLK, PPM1B, PIK3CA, TLR4, TNIP1, MAP2K4, TLR10, IL1A, CAMK2D, PLPP7, PPP2R2D, REM2, PLPPR5, UBE2N, CAMK2A, PIK3R2, CSNK2B, TRIP6, IL1RAP, DUSP12, HMGN1, PRKACB, DUSP23, RRAD, CAPN2, MAP3K7, BTRC, TLR1, NFKB1, NKIRAS2, SRC, TICAM1, RAC1, TNFAIP3, YWHAZ, VAV1, MAP3K1, GEM, TICAM2, PPP2R2C, MAP3K14, MAP2K3, CAMK2B, MAP2K1, RIN1, LY96, PRKCD, CAPN8, YWHAH, DIRAS2, NOD1, CAPN5, PIP4K2A, TLR9, CASP3, PIP4K2B, DUSP26, FADD, DUSP16, PLCG1, NCF2, IRAK2, HNRNPA1, PRKCZ, ECSIT, IRF3, IKBKE, CAPNS2, PLPP2, RASD2, IKBKG, RASL10B, DGKD, SH3BP5, PPP2R1B, MAPK8, PPP3R2, MYC, FBXW11, PRKCA, CYBA, DUSP21, SFN
Column: pone.0049978.s002.xlsx-S13-Unnamed_1

Genes (345): RIN1, NFKB1, PIK3CA, PLPP6, DGKH, H3C4, CASP8, PPP2CB, TLR6, PIK3R3, IRF7, TOLLIP, CAMK2D, ATP2A3, H3C10, CALM3, EEA1, LPIN1, JUN, H3C2, HMGN1, GEM, IL1R2, CAPNS2, MAPKAPK2, IL1A, AKT3, RAP2A, MRAS, TAB1, TICAM2, LYN, RRAD, PPP2CA, MAP2K1, MAP3K1, IKBKB, PIK3CD, CAPN14, RASL11B, PLCB2, PPP2R5B, TIFA, PRKACB, HSPB1, H3C1, CBL, PRKCZ, NOD1, IRAK1, RIPK1, SH3BP5, HNRNPA1, CREB3, REM1, H3C6, PPP2R2B, PPP2R3C, TAB3, ATP2A1, PIP5K1C, DUSP10, RASD1, TLR9, GSK3B, PIP4K2B, RASL10B, TLR10, NOD2, IL1R1, SOCS1, FADD, IL1B, UBE2D3, HRAS, CAPN10, PDK1, YWHAQ, PIP5K1A, RIPK2, TLR7, NKIRAS1, TRAF2, HCK, MAP3K5, TLR8, UBA52, PPP2R3A, UBE2D2, RASD2, LPIN3, TICAM1, DUSP12, DUSP11, RIT1, SRC, TLR3, PIK3CB, MAP3K3, SRMS, UBE2D4, RABGEF1, IRAK4, NCF4, CREB1, RASL12, CASP3, PIP5K1B, PLPP5, TAB2, PPM1L, PPP3R2, MAP2K6, TXNRD3, DIRAS3, CALM1, RAC1, PELI3, NCF2, MAP2K7, RELA, MAP2K3, MAP2K4, PLCG1, EIF2A, CAPN15, BTRC, PPP2R2C, PPP2R1A, PTPA, RIT2, CDC42, TRAF6, NFKBIB, PPP3CA, TRIP6, PRKAR1A, CAPN3, BTK, RHEB, PLPP3, CHUK, H3C11, PAK1, MBP, PIK3R2, PPP2R5C, TNIP2, TBK1, CAPNS1, DUSP26, FYN, YWHAZ, PLPP2, PRKAR1B, PRKAR2B, IKBKE, RHEBL1, TLR2, BLK, RRAS2, RABEP1, MAPK8, LCK, YWHAE, DUSP16, FGR, CYBA, FOS, MARK3, H3C12, AKT1, PRKCD, CAPN6, CAPN9, TNFAIP3, FBXW11, H3C3, SLC22A5, SFN, RAP2B, KPNA4, CSNK2A1, MAP3K8, KSR1, PELI1, DGKQ, PRKAR2A, DUSP8, KSR2, DIRAS2, H3C8, PLCG2, TXN, PIP4K2C, YWHAH, ATF4, CAPN13, MAP3K14, NFKBIA, DGKA, CAPN1, MAPK3, UBB, DGKD, TLR4, DUSP4, TXNRD1, AKT2, MAPK14, CAMK2B, PLPP1, IL33R, PPM1B, DGKB, YWHAG, MAPK1, CYBB, NRAS, PPP3CC, YWHAB, DUSP21, H3C14, PIK3C3, PPP2R5A, PLD1, EIF2AK2, DIRAS1, CASP9, PPP2R2D, PPP2R5E, KRAS, LY96, CYLD, CREBBP, BCL3, PPP3R1, IL1RAP, SGK1, MAPK11, EIF4E, CAMK2A, MYC, CALM2, PLPP7, DGKI, H3-4, CAPN11, PPP2R5D, UBE2N, RAP1B, CAPN2, UBC, DUSP2, PPP2R2A, SQSTM1, PPP2R3B, MAP3K7, CAMK2G, FRK, PIK3R4, ELK1, TLR1, PRKACA, CAPN7, DUSP9, DUSP18, NKIRAS2, SGK2, H3C7, TLR5, TXNRD2, YES1, SIGIRR, RPS6KA5, AJUBA, MKNK1, LBP, ITPR1, TNIP1, CSNK2B, RASL10A, DGKK, NFKBIZ, PPP2R1B, HDAC3, IKBKG, PEBP1, RALA, DUSP1, IRAK2, DUSP23, HDAC1, CAPN12, CD14, ATP2A2, UBE2V1, DUSP5, PRKCB, MKNK2, RERG, RAP1A, RAB5C, MYD88, UBE2D1, RAF1, ECSIT, DGKE, DUSP3, RAP2C, LPIN2, TIRAP, DUSP22, CREB5, REM2, SGK3, PPP3CB, RALB, NSF, CAPN8, PIK3R1, RHOA, NCF1, IBTK, DGKG, SLC22A2, CSNK2A2, ERAS, STX12, RPS27A, PIP4K2A, IRF3, RNF216, DGKZ, VAV1, TNIP3, RAB5B, RASL11A, CAPN5, PRKACG, RAB5A, PRKCA, CASP1, PLPP4, ATF2
Column: pone.0049978.s002.xlsx-S13-Unnamed_8

Paper: PMC3516512
